Paper: PMC9200849 (part 2 of 2)
Source: Rummagene, which extracts columns of genes from supplementary tables. Genes are given as human symbols even where the study used another organism, and not in the table's order.

Column: 41467_2022_31086_MOESM4_ESM.xlsx-SI-Data_5-Unnamed_8
Caption: strong support of a distributed genetic architecture in the hippocampal formation. Multivariate GWAS revealed **1**  Supplementary Data 1-19
Genes (294): LRP8, MYLK2, PLXNA2, CSF2, TBX6, MAP3K1, ZIC1, RASGRP3, MYBPC3, RNF123, ZNF282, NTN4, VSTM4, SPTBN1, STIL, ARIH2, EIF2B2, TMEM106B, TRPS1, CNNM2, AS3MT, ZNF786, SSH2, IP6K2, WNT5A, NTN1, PHF12, TERF2, PPP1R3B, TRIM32, GMPPB, ICA1L, VPS4A, ORC5, SPRING1, STRBP, ANK3, SLC68A1, ERAL1, LEMD3, EXT1, P4HA2, GDPD3, GATAD2B, ANKRD13B, DAG1, IRAG1, L3HYPDH, P4HTM, C16orf95, MAST4, RAET1E, IHO1, MSRA, CCDC175, PDF, CCDC71, DAAM1, SNTB2, GINM1, TMED6, FOXD2, TMEM151A, SPPL2C, SATB2, EPHA3, UBTF, MRPL55, EFNA4, MYO18A, RSPO2, WDR6, NAV1, COX4I2, ELOVL7, TRAF4, LTAP1, PLCL1, DPP4, CHSY1, ZBTB20, TMEM167A, SHROOM3, ERC2, FGF18, ARID1B, ABRAXAS2, NIP7, EML1, POU5F2, CARF, CORO1A, PARD3, CFAP141, CPT2, FAM222B, MSRB3, FAF1, KLC2, KATNA1, TFDP2, USP4, GPR135, DENND1A, UBA7, LEKR1, AMIGO3, PTCH1, TAOK2, TRIM8, RABGAP1, DDB2, KLHL8, HAX1, MON1A, UTP4, MTSS2, ADAMTS18, EFNA3, BCL2L1, UBAP2L, MLH3, YIF1A, LRCH1, NT5C2, SETD9, EIF2B5, XKR6, CCDC88C, ASPHD1, FAM3C, CZIB, WWC1, LATS1, FOXG1, RREB1, SIRAL2, RASL11B, APOE, ASTN2, ADAMTS8, INVS, WNT3, CSRNP1, ABHD12, ARHGAP27, USP46, NUP210L, PCMT1, TRAIP, NICN1, BTRC, TIPARP, ALX4, MIER3, RHOA, TNIK, TCTA, MAL2, HAS3, DENND4B, TPX2, CREB3L4, GNA13, TMEM273, NPM1, TMX2, ADGRV1, CAMKV, LHPP, FBXW8, LRRC37A, ADAMTS9, MST1R, DEFB136, ERI1, ADAM15, FOXP1, CORO6, WIF1, MFHAS1, GINS1, CCDC91, PXN, EEF1AKMT2, QRICH1, PIPOX, STH, SLC6A4, BLK, FAM170B, VCAN, FOXS1, NDUFS3, IP6K1, ARB2A, KIAA0825, NSF, SEZ6, ZNF398, NSRP1, SUFU, RBM6, USP19, CELF1, MAGOH, COG8, CIMIP7, CRTC2, TESC, SAMD5, ENPP2, WDR12, HRK, RAB13, C4orf36, AFF1, GNA12, JTB, ACTR1A, ERP44, CHTF8, LAMC1, PACS1, AKAP13, GMNC, ATOX1, TMEM219, SSBP3, KCTD13, CENPW, PSMD14, FAM53B, DEPDC1B, ZNF425, TANGO6, CNIH2, EFCAB5, OCIAD1, BICD1, KANSL1, NDUFAF2, SLC25A20, HDAC9, MEIS2, POU3F3, CFAP61, RNFT2, PRKAR2A, DHRS13, PDLIM4, PYGB, ROBO2, ARL17B, CDHR4, LRP11, ERCC8, SLC4A10, TPM3, IL34, KLF3, ERVMER34-1, RBM5, RUNX2, FZD3, CRHR1, PLEKHM1, DACT1, ZIC4, MAPK3, DALRD3, NBEAL1, CMPK1, LAMB2, SLC39A1, CDKN2C, DMRT3, ZGRF1, SEMA3A, PDZRN4, AMZ1, PPP4R3A, MTMR9, FOXE3, RP1L1, BORCS7, AUTS2, FIP1L1, RAD51B, MAPT, ACP2, DEFB134, FRYL, NUP43

Column: 41467_2022_31086_MOESM4_ESM.xlsx-SI-Data_6-Supplementary_Data_6_Mapping_of_significant_HIP_loci_to_genes_by_all_four_strategies; 41467_2022_31086_MOESM4_ESM.xlsx-SI-Data_6-Unnamed_1
Caption: strong support of a distributed genetic architecture in the hippocampal formation. Multivariate GWAS revealed **1**  Supplementary Data 1-19
Genes (85): MAPT, VCAN, LATS1, MAPK3, CREB3L4, ARL17B, ZNF425, RASL11B, PLXNA2, CRHR1, STH, KANSL1, DALRD3, SPPL2C, TESC, FRYL, SLC68A1, EML1, TRAF4, ZNF398, SEZ6, BCL2L1, NUP210L, PXN, CNNM2, RREB1, TBX6, GINM1, NICN1, GDPD3, QRICH1, GMPPB, RHOA, AFF1, FAM53B, CRTC2, TCTA, ABHD12, LRRC37A, BORCS7, ERI1, PRKAR2A, FOXS1, SSH2, MST1R, KATNA1, ACTR1A, LEMD3, SPTBN1, IHO1, CAMKV, WNT3, MFHAS1, TRIM8, ZNF786, CHSY1, NUP43, IP6K2, SUFU, HAX1, WDR6, HAS3, P4HTM, POU3F3, C4orf36, MSRA, PLEKHM1, USP4, CCDC71, RBM6, COX4I2, GNA12, MTMR9, DHRS13, PACS1, CORO1A, PCMT1, LRP11, GATAD2B, RNF123, EFCAB5, FBXW8, ARHGAP27, SPRING1, RNFT2

Column: 41467_2022_31086_MOESM4_ESM.xlsx-SI-Data_6-Unnamed_7
Caption: strong support of a distributed genetic architecture in the hippocampal formation. Multivariate GWAS revealed **1**  Supplementary Data 1-19
Genes (87): HAX1, TBX6, RASL11B, ZNF425, PRKAR2A, FBXW8, VPS4A, KATNA1, RNF123, LRRC37A, VCAN, RHOA, IHO1, ZNF398, ARHGAP27, RREB1, KANSL1, PCMT1, DALRD3, PLEKHM1, LRP11, DHRS13, CCDC71, TRIM8, IP6K2, HAS3, TESC, USP4, PLXNA2, SPPL2C, ABHD12, SUFU, FOXS1, ARL17B, TCTA, POU3F3, CAMKV, ZNF786, FNDC3A, SPTBN1, MSRA, RBM6, CRHR1, MTMR9, FRYL, SEZ6, CORO1A, AFF1, ERI1, MAPT, SPRING1, GINM1, NICN1, GDPD3, RNFT2, TRAF4, ACTR1A, WNT3, SSH2, PACS1, EML1, CNNM2, GMPPB, MAPK3, LATS1, P4HTM, WDR6, FAM53B, BCL2L1, NUP43, C4orf36, BORCS7, QRICH1, PXN, EFCAB5, SLC68A1, MFHAS1, LEMD3, STH, MST1R, CREB3L4, GATAD2B, COX4I2, CHSY1, CRTC2, NUP210L, GNA12

Column: 41467_2022_31086_MOESM4_ESM.xlsx-SI-Data_11-Unnamed_11
Caption: strong support of a distributed genetic architecture in the hippocampal formation. Multivariate GWAS revealed **1**  Supplementary Data 1-19
Genes (68): ASTN2, SLC6A20, SLIT2, JAG1, CELF1, EP300, NOL4L, MYO1A, BICD1, HRK, YTHDC2, RASSF5, RAD51B, AFF1, UMPS, FHAD1, INTS3, MSRA, DCAF5, MLH3, CLDN11, SMG6, ZHX3, FGF6, DDIT4, CTTNBP2, ZFHX3, POU2AF2, USP28, CNNM2, ANKRD36C, DBN1, MACF1, SLC24A3, ACYP2, CHD4, FOXO1, SV2A, ATOX1, SUGCT, SERPINA1, PRDM16, VCL, ARB2A, HEY2, KIAA0586, IRAG1, CYP7B1, CENPW, TCF7L1, MEIS2, RNF213, PLCE1, GINM1, MGRN1, ZNF474, ROBO2, KCNK5, CACNA2D2, CDC5L, TANK, SMC1B, PTCH1, DUSP15, THOC5, JMJD1C, SPTBN1, SLC10A2

Column: 41467_2022_31086_MOESM4_ESM.xlsx-SI-Data_12-Unnamed_11
Caption: strong support of a distributed genetic architecture in the hippocampal formation. Multivariate GWAS revealed **1**  Supplementary Data 1-19
Genes (8): ZCWPW1, AGO2, MAPT, ADAM15, MYLK2, IP6K2, CTSB, SLC39A8

Column: 41467_2022_31086_MOESM4_ESM.xlsx-SI-Data_13-Unnamed_11
Caption: strong support of a distributed genetic architecture in the hippocampal formation. Multivariate GWAS revealed **1**  Supplementary Data 1-19
Genes (22): KANSL1, RUNX2, ACSF3, CELF1, PRAG1, APOC1, TMEM106B, FAF1, ALDOA, ZNF652, TMEM259, ZNF627, IL34, NCOA7, ABLIM3, EPHB4, NUP43, GPATCH8, MARK3, RIN3, ICA1L, EIF4G3

Column: 41467_2022_31086_MOESM4_ESM.xlsx-SI-Data_14-Unnamed_11
Caption: strong support of a distributed genetic architecture in the hippocampal formation. Multivariate GWAS revealed **1**  Supplementary Data 1-19
Genes (7): HMGA2, MPL, PIK3R3, SEMA6D, ARB2A, DUSP6, USP4

Column: 41467_2022_31086_MOESM4_ESM.xlsx-SI-Data_15-Unnamed_11
Caption: strong support of a distributed genetic architecture in the hippocampal formation. Multivariate GWAS revealed **1**  Supplementary Data 1-19
Genes (121): PPP3CC, ELOVL7, LRP8, GATAD2B, ASCL1, LRCH1, SATB2, ELF2, HP1BP3, SULF2, ERC2, ZIC4, KANSL1, PLXNA2, SYT1, UGGT2, KLHDC10, FOXP1, GPAM, TCF20, PC, KIF2A, CXXC5, SLCO6A1, NOSIP, TBC1D5, NPAS3, FOXO6, PITPNM2, TMEM219, AKAP6, CUL3, ASB7, DNAJC11, DAAM1, VRK2, CNOT1, SEMA3A, STIMATE-MUSTN1, BCL11B, PRDM16, PARD3, STAM2, TBC1D19, DLG1, TRDN, TFR2, SPECC1, SLC47A1, RFTN2, GAP43, FURIN, FBXL2, ASAP1, GLIS3, MYO1A, PRKD3, MSRB3, NFIX, GLG1, SPTBN1, ARHGAP12, FIP1L1, SLC39A8, PGM2, PLEKHO1, HMGA2, TRANK1, CYP17A1, SNAP91, RANBP3L, NAV2, C8orf48, MITF, UTP4, TCF4, TRPS1, FBXL20, PRSS12, RNLS, BCL11A, AP3B1, HYKK, FAM120AOS, CENPW, FOXO3, SLC4A10, MACF1, DIP2B, SRPK2, FBXO11, ADAMTSL3, CDKN2C, BBX, CGREF1, DDAH1, CHD2, TMEM131, SCRIB, ANK3, STOX1, ACYP2, MPRIP, SEMA6D, IGIP, EML1, CFL1, SOX5, CDC73, TP53BP2, ORC5, SZT2, RERE, AKT3, ZFYVE21, MSRA, COL11A1, SDC2, ADAM15, MSI1, GNA13

Column: 41467_2022_31086_MOESM4_ESM.xlsx-SI-Data_16-Unnamed_11
Caption: strong support of a distributed genetic architecture in the hippocampal formation. Multivariate GWAS revealed **1**  Supplementary Data 1-19
Genes (61): EML1, FGFR1, SLF1, SLC10A4, FADS2, SATB2, HAX1, ADGRV1, TANK, ATP1B3, OSBPL2, ADD3, MSRA, PLCH1, NR4A2, ANK3, LRP8, KLHDC10, RFTN2, FURIN, STRN3, MYO1A, SAMD9, KLC2, TTC34, PLEKHO1, KCTD13, PPM1F, IREB2, PLEKHA6, ANKRD36C, PRTG, EBF1, PC, QTRT1, NFIX, PARP10, CCDC91, RAPH1, FHOD3, TCF12, ADK, GPX6, SH3RF3, CAMTA1, TERF2, PLXNA4, PHC2, MTSS2, APOB, FOXG1, DOCK5, CTTNBP2, NCAM1, KDM2B, FAF1, TCF4, SLC4A1, SNAP91, STIMATE-MUSTN1, BCL11B

Column: 41467_2022_31086_MOESM4_ESM.xlsx-SI-Data_17-Unnamed_11
Caption: strong support of a distributed genetic architecture in the hippocampal formation. Multivariate GWAS revealed **1**  Supplementary Data 1-19
Genes (34): MVP, ZNF536, MEIS2, ADK, TAOK1, SEMA6D, KDM2B, CSTPP1, CTTNBP2, AFAP1, FADS2, TMEM106B, CCDC91, VRK2, PTCH1, NRP1, TCF4, RERE, REV3L, PHF5A, BTN2A1, PPP3CC, CHD6, RFTN2, IHO1, TANK, SOX6, ROBO1, LRRK2, KLC1, LRFN5, ARB2A, DCDC1, NAP1L4

Column: 41467_2022_31086_MOESM4_ESM.xlsx-SI-Data_19-Supplementary_Data_19_Genes_mapped_for_each_of_the_conjFDR_0_05_results_for_the_different_disorders
Caption: strong support of a distributed genetic architecture in the hippocampal formation. Multivariate GWAS revealed **1**  Supplementary Data 1-19
Genes (773): ADAR, TRAF3IP2, CPD, TRANK1, L3MBTL2, RAD51B, ZSCAN16, GAL3ST3, IRAG1, DEPDC1B, NAT16, PRR12, ADD3, PLCE1, GPN1, TNFRSF13C, KAT5, PRSS12, TCF4, PTK2, ACRBP, WDR6, GNA13, ERCC8, CLEC18A, FES, HYI, FDFT1, AFAP1, ELAVL3, ADAMTS7, TPD52L1, LRCH1, SRPK2, SPATA31H1, MAPT, OR5AK2, ZAR1, BMP8A, DCST1, PLEC, APOA5, MOSPD3, SLC47A1, STAM2, NR4A3, ICA1L, NPIPB11, RPS6KB2, PARP10, FGFR1, FRMD8, QARS1, CFL1, KDM2B, ACTR10, CHD4, NCOA7, ASCC1, DCDC1, SF3B2, FRYL, OCIAD1, TRIM26, ZNF514, FOXP1, GAP43, FAM171A2, TIMM10, CRLF3, LAMA5, SEZ6L2, MROH1, TMEM219, ANKRD36, EFNA4, YY1AP1, CYP11B1, NT5M, YPEL3, ALDOA, UGGT2, ZNF184, ABLIM3, HRK, PGM2, NT5C2, RELA, PIWIL2, EIF2B2, BATF2, BAG6, KCNK5, NPIPB15, VCL, SLC68A1, ASTN2, SATB2, CAMKK2, BCL11B, APOC1, INTS3, EHMT2, BTN3A2, TMX2, CRHR1, PKDCC, ATP1B3, EFNA3, DPYSL5, RIN1, FOXO1, ASPHD1, COPS3, EFNA4-EFNA3, HLA-B, SKIC2, ZCWPW1, NOC3L, HEY2, LRP8, PLEKHO1, FIMP1, STRN3, MYRF, NICN1, RAET1G, PITPNM2, TLCD3B, PPP4C, CDK10, COX4I2, ZNF517, FLCN, MYLK2, LPIN3, EPS15, VPS28, CNNM2, HSPE1-MOB4, KIAA0586, CENPM, HSPE1, SLC39A4, CHRAC1, TANK, ACTR1A, ORC5, SNX4, NAA15, GRK2, BOLA1, PRSS16, PLD6, GMPPB, KLC2, AP3M1, FAM174B, BLMH, RPL8, STH, BBX, GOLGA4, PACS1, TOP3B, TCF20, ZFYVE21, MED19, TRIM54, BOLA2, STAR, GINM1, SNX19, ADGRV1, GTF2A1L, CYP17A1, GPC2, ALDH7A1, CPSF1, MTSS2, CHD6, TCAP, NOL4L, ZC2HC1C, SPTBN1, SLCO4C1, LSM1, GPAT2, ELF2, CCDC71, TM2D3, CDIPT, COG4, PIK3R3, ZNF391, NDUFC1, S1PR5, TMT1A, DALRD3, DNAJB9, WDR18, SMC1B, NMT1, PPP1R16A, ZSCAN9, SLC25A39, SEPTIN1, NPAS3, CYP46A1, FADS1, INKA1, VRK2, UMPS, TMEM127, SOX6, FMNL1, PRTG, EPHB4, NDUFAF2, TBX6, P4HTM, CERS6, TARS3, ULBP2, PPP4R1, IREB2, FOXS1, UFSP1, OR11A1, PILRB, ITGB5, RBM26, FBLIM1, SLC4A1, NAPG, CHD2, SNX32, MARK3, ZKSCAN5, AIP, EMILIN3, AQP6, A3GALT2, TIE1, ACYP1, ARL17B, CARF, SLC33A1, ZNF536, ULK2, GLT8D1, THAP5, ZNF408, INA, S100A13, FAM186A, ADAMTSL3, PHC2, BCL11A, FAF1, NRBP2, NSD3, IFRD2, NQO1, PPIL4, RAB1B, SLC52A2, ACP5, TCF7L1, TCF12, MMEL1, NPM1, ZAP70, CXXC5, GRINA, PRR7, PLCH1, RBM6, H2BC11, GNRH1, BRMS1, MTMR9, FIP1L1, PGBD1, FHAD1, STIMATE-MUSTN1, MITF, KIFBP, ADAMTS8, NPR1, MGARP, MGRN1, TRMT11, ADAMTS15, L3HYPDH, ZKSCAN3, HDDC2, ZNF276, ZC3H7B, FEN1, DLG1, SLC6A20, F12, MICU1, RPRD2, MUS81, MAFA, WWP2, ARB2A, S100A5, MACF1, NCAM1, JKAMP, WDR12, TBC1D1, ZNF474, AKAP6, EP300, IRF3, SPCS1, CORO7, LRCH3, SHARPIN, DIP2B, PINX1, NEIL2, ZNF165, SEMA6D, SYT1, ERC2, PSMA4, EML1, CYP2U1, PC, PPM1F, ZSCAN31, FADS3, NIPSNAP1, TESK2, PFN3, CSNK2B, COA8, SEMA3F, PVRIG, LRFN5, CUL3, CHRNA3, GSX2, HIC1, SDC2, HS6ST3, NBEAL1, AKT3, JMJD1C, PLXNA2, KLHDC10, SLF1, S100A2, TSPYL6, ASIC1, TMEM125, ARMH4, OR5V1, CIMIP6, HAX1, SMG6, PRRT2, AS3MT, LMAN2L, USP28, GOSR1, WNT3, PLEKHM1, CTU2, FAM180B, DUSP15, DGAT1, RNF123, TAF5, HMGA2, NUP43, MCU, PILRA, EIF4G3, H4C8, MEI1, RANGAP1, ZIC1, TNFRSF14, MLH3, MBLAC1, LRRC37A3, C17orf58, CNTF, KLC1, PRKD3, TTC39A, TREX1, PLPBP, GLRX2, TP53BP2, ADAM15, ANK3, PSMC3, CNOT1, HP1BP3, IHO1, APOA1, XPNPEP3, RIN3, ERLIN2, EFCAB5, UBP1, KANSL1, DDAH1, SH3GL3, EFNA1, LRP4, CDIP1, TMEM101, ETFA, ANKRD13B, GIGYF1, C4A, SLC25A45, ITGA9, PRSS55, IL34, PTPRJ, ANKRD36C, RAPSN, LRRC37A, B4GAT1, COX14, RBKS, EBF1, CCDC25, GOLT1A, KALRN, SORBS3, TMPRSS5, XRCC3, THOC5, FADS2, CLDN11, QTRT1, HGH1, FHOD3, EXOSC4, KIF3B, XKR6, TRMT61A, KCTD13, GADD45GIP1, CYSTM1, ARIH2, NYAP1, YTHDC2, NSF, ZNF280D, SLC24A3, EFEMP2, NEK4, GATAD2B, PNPLA8, DOCK5, REV3L, SERPINA1, GLYCTK, SPECC1, MRPL33, TTC34, G3BP1, GPC6, TNKS, FOXG1, EMX2, FAM117B, ACTR1B, VAC14, PRDX1, DNAJA3, MSRB3, TCF23, GPM6A, GRK6, NOCT, PLPP5, TMEM258, ARHGAP12, COMMD7, DDB2, CELF1, BORCS7, MEIOB, PRKAR2A, QRICH1, GNL3, KATNA1, TERF2, SART1, IFT38, LRRK1, ARHGAP27, ARL17A, RUNX2, MRPL49, DZIP1, ASAP1, QPRT, FANCL, SRR, SUSD5, PAWR, ARL3, BICD1, REEP3, ARHGAP39, TLE1, ITPRIPL1, RHOA, RIBC2, SYNPO2L, EXOSC6, SNTB2, MAF1, CHRNA5, GPX6, MPP2, HSD17B13, FAM167A, FOXN2, SPRY2, GATC, ZSCAN23, SFMBT1, NDFIP2, TRDN, NOB1, ZHX3, RNF166, CFAP119, ELOVL7, GLG1, CSTPP1, S100A16, KLHL8, MEPCE, MAGOH, HINT3, OSBPL2, NT5DC2, ZSCAN21, TBC1D5, PRR30, SLC4A1AP, MRTFA, CDH1, MUSTN1, CDC20, RERE, PLEKHA6, UQCC5, RALBP1, SV2A, FIBP, BTN2A1, CTSW, TAOK1, MICA, H2BC12, PPP1R13B, MOB4, MAFB, LRRFIP2, SEMA3A, AIF1, DDHD2, TDRD9, NNMT, PPM1M, TMA7, CCDC85B, ACTL6B, ITIH4, KLHDC8B, TAC3, SAP25, SIRAL2, FOXO3, AFF1, PCMT1, PDF, LETM2, CIAO1, DDAH2, MTCH2, SCRIB, PUF60, STOX1, MRAP2, SLC4A10, SPPL2C, CIMIP7, DNAJC9, IP6K2, RNF40, RSPO3, CERS5, MAPK3, IFFO1, CZIB, SLC12A9, WNT9B, UTP4, SLC33A2, MEIS2, DAAM1, INO80E, IPO11, AMT, WDR97, SETD6, CTTNBP2, PHF5A, CENPW, ZNF627, C1QTNF4, DESI1, ACSF3, CYP2D6, LRRK2, NDRG4, MST1R, NMRAL1, SF3B1, STAG3, MPL, ZNF34, LRRC37A2, ELOVL1, SLC39A13, DCLK3, HSPD1, NDUFS3, BTN3A3, GPT, SH3RF3, SACK1H, PDZK1IP1, NAP1L4, LY6G5B, TFR2, TMEM131, CACNA2D2, NOSIP, NRBF2, RNASEH2C, AGO2, EPHX2, MCHR1, LY6H, SLC26A11, SLC25A17, AP3B1, DHX38, WBP1L, CTSK, LATS1, MSRA, SNRNP70, ZNF789, MAPK1, DCAF5, FLYWCH2, MVP, SIK3, MSI1, NCKIPSD, CHADL, CCDC91, RNLS, ZIC4, PBRM1, FAU, DUSP7, USP4, STIMATE, ELOB, FGF6, SUGCT, PRDM16, ADK, GRN, GPX1, HSPA1L, TMEM259, HYKK, NFIX, FURIN, ROBO2, ID4, CREB3L4, ZNF705G, NR1H3, ATOX1, EML6, ZSWIM5, CGREF1, ACYP2, HLA-C, VPS45, APOB, GNL3L, FBXL2, SLC39A8, MED8, TIMM9, TRPS1, TMEM106B, ROBO1, WDR55, TRAPPC9, CYC1, KIF17, PRXL2B, SULF2, BAG5, CTSB, COG8, SLC10A4, DBN1, RNF213, SLC27A3, ZKSCAN8, NIP7, GRIN3B, SLC17A7, CHTOP, APOC3, MPRIP, PAH, ZNF652, ZNF705B, GPAA1, H2AC11, HM13, QPCT, PPP3CC, MYO1A, BAG4, ERI1, FZD10, FCGRT, ASCL1, POLR3H, SNAP91, PLCL1, SZT2, FBXL20, PLXNA4, VARS2, CSDC2, STAT6, SMARCA4, VPS4A, CHST3, GDPD3, TRIM32, FOXO6, DOC2A, MADD, RFTN2

Column: 41467_2022_31086_MOESM4_ESM.xlsx-SI-Data_19-Unnamed_1
Caption: strong support of a distributed genetic architecture in the hippocampal formation. Multivariate GWAS revealed **1**  Supplementary Data 1-19
Genes (785): OR5AK2, BICD1, DOC2A, VCL, SLC24A3, STAR, TMEM258, AP3M1, SLC12A9, STIMATE-MUSTN1, OR11A1, CYP2D6, PCMT1, REEP3, ARHGAP39, LRCH3, GPT, LATS1, TRIM32, CHRNA5, SLC52A2, H4C2, IPO11, TRIM26, SLC33A1, THOC5, S100A2, RNF213, CELF1, STIMATE, ZNF514, FZD10, FAM180B, GRINA, KLHDC8B, HSPE1, TIMM9, IREB2, TMEM219, RNASEH2C, GRK6, RASSF5, TRAPPC9, SPCS1, ORC5, KIFBP, DIP2B, EMILIN3, PLXNA2, NR1H3, ACP5, NEIL2, MAFB, ELOVL7, TLE1, RIN1, UTP4, ARHGAP23, KLHL8, PNPLA8, ACRBP, KIF17, TLCD3B, WDR97, XRCC3, VRK2, FIMP1, SCRT1, RAD51B, HSPE1-MOB4, ELF2, CTSW, SPECC1, MPL, FLYWCH2, LRFN5, ITPRIPL1, GPAT2, GATAD2B, IRF3, CYP2U1, PPP3CC, CSTPP1, PLEKHA6, ZNF391, PLPP5, KCNK5, MGARP, SH3RF3, DGAT1, CLEC18A, BTN3A2, SKIC2, SAP25, AFF1, PAWR, CACNA2D2, MAFA, WWP2, FGFR1, BRMS1, RPS6KB2, FMNL1, APOB, RBM26, COG4, RFTN2, ZNF627, PRDX1, PRR12, EXOSC4, VARS2, LSM1, THAP5, GPC2, PBRM1, ERCC8, CHADL, HINT3, ASCL1, TBC1D5, FBXL20, WDR6, PAGR1, S100A13, LY6G5B, LRP8, CYP46A1, FOXN2, GRIN3B, HLA-C, EXOSC6, ARHGAP27, TRANK1, GOLT1A, DUSP15, TCF7L1, EFCAB5, NQO1, SLC33A2, ACSF3, PRSS16, SOX6, ASAP1, PPP1R16A, DDAH2, TMT1A, APOC1, MOB4, NSF, TBX6, NFIX, FBXL2, DCST1, TMEM106B, SCX, VAC14, NOCT, MROH1, CHD2, AQP6, MEIS2, KALRN, DDAH1, ASPHD1, CTU2, SORBS3, CDH1, MST1R, RUNX2, HIC1, ZNF34, DEPDC1B, ETFA, H2BC12, DALRD3, SMARCA4, BAG5, MRPS21, FRMD8, SHARPIN, CXXC5, ZSCAN21, MYO1A, GSX2, CZIB, CERS6, TTC34, SLC26A11, LRCH1, RBM6, ULBP2, XKR6, CSDC2, TNKS, ROBO1, FAM174B, ZCWPW1, FADS2, PKDCC, ADAM15, ANKRD36C, GPM6A, NAP1L4, HSPA1L, FHOD3, ZSCAN23, GLT8D1, SLC4A10, ZHX3, SNX4, RALBP1, NDFIP2, TMX2, GTF2A1L, STH, TRPS1, MUSTN1, TESK2, MPRIP, ERLIN2, CCDC25, MSRB3, ELOVL1, HLA-B, KANSL1, ERI1, CERS5, CHTOP, MAGOH, PPP4C, MACF1, LRRFIP2, PPM1F, SV2A, RBKS, MYO18A, NDUFC1, EP300, TERF2, PGM2, NPM1, EFEMP2, SNTB2, PDZK1IP1, MITF, ZAR1, SIK3, MGRN1, COX14, FOXO3, SLC10A4, SMG6, DCP1A, DCDC1, DCLK3, ADAMTSL3, MEIOB, PRR30, FLCN, KAT5, MAPK1, DDHD2, INTS3, HMGA2, WDR12, AKT3, CSNK2B, SUGCT, MMEL1, BCL11A, FOXP1, DOCK5, SATB2, NRBP2, C17orf58, IP6K2, CTTNBP2, SZT2, ASCC1, TM2D3, TP53BP2, F12, PPM1M, PRRT2, MADD, GPN1, CFL1, TNFRSF13C, H4C8, ZSCAN31, DNAJB9, TIMM10, CDIP1, SUSD5, CRHR1, ELAVL3, JKAMP, TNFRSF14, NT5C2, ADAMTS8, BTN2A1, COPS3, YY1AP1, QPRT, CHST3, CDC20, TDRD9, NDUFAF2, GPX1, PIWIL2, EBF1, IFRD2, SYT1, HSPD1, GLYCTK, ITIH4, ADD3, GRK2, EIF4G3, TMEM131, ASTN2, VPS45, NOSIP, NNMT, SLC39A4, ZNF276, CDK10, MED8, A3GALT2, H2AC12, CGREF1, TCAP, PFN3, TFR2, ZNF789, ZNF184, ROBO2, NIP7, ID4, EFNA1, MBLAC1, STAT6, ZFYVE21, YPEL3, MYRF, TMEM259, AS3MT, PLEC, FES, FDFT1, AMT, PSMC3, CYP11B1, DUSP7, RPRD2, UQCC5, SF3B2, RSPO3, ADAMTS7, C1QTNF4, INA, DNAJC9, NMRAL1, FADS1, SNAP91, PLEKHO1, FAF1, SF3B1, BATF2, COA8, CRLF3, BOLA2, HDDC2, ACTL6B, ARL3, CCDC71, BORCS7, BAG6, SH3GL3, TTC39A, EIF2B2, ZNF165, AIP, ERC2, QRICH1, SLC25A45, L3MBTL2, ZKSCAN8, SLF1, SLC39A13, ADAR, PPP4R1, GLRX2, ACTR10, MED19, DPYSL5, IRAG1, SERPINA1, KDM2B, SMC1B, KLHDC10, FAM186A, APOA5, ZC2HC1C, SLCO4C1, PILRA, ATOX1, PARP10, SEZ6L2, ATP1B3, GPC6, MSI1, MPP2, BMP8A, HS6ST3, PRKD3, SLC27A3, NOB1, HP1BP3, CCDC91, ASIC1, SRPK2, FOXO6, PACS1, CIAO1, PILRB, CNOT1, ZIC1, CCDC85B, MARK3, GNRH1, CAMKK2, FGF6, NSD3, NMT1, SLC4A1, ZNF705G, CIMIP7, S100A16, TAF5, ADGRV1, LETM2, PPP1R13B, PITPNM2, FOXS1, SLC25A17, WDR55, ZSCAN9, TCF20, RERE, MCU, COG8, STAG3, ACYP1, WBP1L, MTMR9, KLC1, ACTR1B, RIBC2, RANGAP1, DLG1, CPD, QTRT1, SART1, PRXL2B, L3HYPDH, TCF23, COX4I2, RPL8, PLCH1, CDIPT, BAG4, HYKK, ANK3, HSD17B13, G3BP1, H2BC11, GINM1, PRR7, TRIM54, TAOK1, CLDN11, PRTG, DNAJA3, PIK3R3, GPIHBP1, STRN3, FOXG1, GPX6, IFT38, CTSK, GLG1, USP28, NDRG4, IFFO1, CATSPERQ, PC, COMMD7, TRMT11, SULF2, NUP43, ICA1L, ITGB5, FADS3, MCHR1, EFNA4, RIN3, PLD6, ZAP70, GOLGA4, NAA15, BLMH, KLC2, FAM167A, RNLS, FURIN, ZSCAN16, SFMBT1, TPD52L1, GPAA1, NCAM1, FAU, ARL17B, UGGT2, MEI1, ZNF517, PRKAR2A, AKAP6, PDF, RAB1B, KIAA0586, LRRC37A, MLH3, OCIAD1, PSMA4, GDPD3, LRRC37A3, SLC4A1AP, IL34, MRTFA, DESI1, PTK2, SLC25A39, MRPL49, ACTR1A, DHX38, VPS4A, SPATA31H1, CORO7, RAET1G, NYAP1, FRYL, PVRIG, OSBPL2, PRSS55, NBEAL1, GOSR1, ULK2, WNT3, CENPW, TCF12, FIP1L1, NRBF2, PRDM16, AIF1, YTHDC2, SNRNP70, CNNM2, DZIP1, CHD6, PLPBP, CHRNA3, SDC2, CNTF, ARL17A, FAM171A2, UFSP1, ABLIM3, H4C9, NPR1, NT5DC2, TARS3, FCGRT, ZNF705B, SEMA6D, DBN1, CREB3L4, STOX1, TMA7, EPHX2, NT5M, P4HTM, ZNF652, HYI, MTCH2, INKA1, MRAP2, BTN3A3, SCRIB, FOXO1, MAF1, TMEM101, DAAM1, KCTD13, S1PR5, FHAD1, GAL3ST3, NR4A3, GIGYF1, VPS28, SPPL2C, LRRK1, ZNF280D, ZNF408, LRP4, MOSPD3, ARHGAP12, AP3B1, MEPCE, TMPRSS5, SIRAL2, CUL3, GNL3L, ADK, C4A, CHRAC1, FANCL, LMAN2L, EFNA3, LAMA5, H2AC15, NAPG, CYSTM1, ANKRD13B, NCKIPSD, GATC, WDR18, QPCT, NCOA7, LRRK2, GMPPB, AGO2, KATNA1, AFAP1, NOC3L, RNF166, ZNF536, GAP43, MICU1, BBX, CPSF1, NAT16, CENPM, RELA, PAH, ZIC4, APOC3, MUS81, HEY2, APOA1, PHF5A, XPNPEP3, HGH1, ZKSCAN5, IHO1, TMEM125, SLC39A8, RHOA, RNF123, SNX32, NPIPB15, UMPS, SNX19, TBC1D1, MAPT, MTSS2, SLC17A7, ZSWIM5, EPHB4, ITGA9, HM13, ZC3H7B, UBP1, CYC1, PGBD1, SLC47A1, MYLK2, SPRY2, SRR, PLCL1, SYNPO2L, PPIL4, TIE1, PHC2, ARIH2, SACK1H, INO80E, GRN, LPIN3, ACYP2, TRDN, ALDOA, ELOB, FAM117B, SLC6A20, CARF, HRK, FEN1, REV3L, ADAMTS15, NEK4, PLCE1, JMJD1C, RAPSN, CFAP119, PLXNA4, WNT9B, IKBKE, NICN1, BCL11B, CYP17A1, KIF3B, SETD6, STAM2, LRRC37A2, S100A5, POLR3H, CCDC163, TOP3B, TREX1, USP4, EML6, PLEKHM1, ZNF474, CIMIP6, NPAS3, EMX2, EHMT2, MVP, ARB2A, PUF60, PINX1, NDUFS3, MSRA, TSPYL6, GNL3, TMEM127, EPS15, NIPSNAP1, NOL4L, DCAF5, H2AC11, SEMA3F, EML1, NPIPB11, HAX1, DDB2, GADD45GIP1, OR5V1, PRSS12, ANKRD36, MRPL33, ZKSCAN3, RNF40, MAPK3, TAC3, SEMA3A, FIBP, TRMT61A, LY6H, TCF4, SLC68A1, SPTBN1, ALDH7A1, MICA, CTSB, PTPRJ, ARMH4, FBLIM1, TANK, TRAF3IP2, CHD4, BOLA1, GNA13

Column: 41467_2022_31086_MOESM4_ESM.xlsx-SI-Data_19-Unnamed_8
Caption: strong support of a distributed genetic architecture in the hippocampal formation. Multivariate GWAS revealed **1**  Supplementary Data 1-19
Genes (788): SORBS3, GRINA, UMPS, FBXL2, KLC2, ASTN2, ABLIM3, TMEM259, CSNK2B, NCOA7, SLC47A1, S100A13, SKIC2, STAT6, PPP4R1, WBP1L, AP3B1, TRMT11, PLEKHA6, INKA1, AQP6, CSTPP1, OR11A1, TRIM26, INTS3, NT5DC2, CCDC85B, NBEAL1, SART1, FHAD1, MICU1, NDUFAF2, RAPSN, MOB4, ORC5, RAET1G, ZSCAN21, SUGCT, DDHD2, ACSF3, VPS45, FRMD8, IHO1, RNLS, RNASEH2C, SOX6, APOB, LY6G5B, SLC39A4, MSI1, TCF7L1, SNRNP70, ZSCAN9, SLC33A2, USP4, MTSS2, ZNF34, ULK2, ARHGAP23, CCDC91, MAPK3, H2BC12, SLC26A11, ITGA9, PINX1, GSX2, ACYP2, TMEM131, FAM186A, REEP3, SIK3, FLCN, ERI1, ATOX1, ZSWIM5, CIMIP6, ICA1L, SAP25, FRYL, CDIPT, AMT, NOB1, FDFT1, ASAP1, IRF3, GRN, TAF5, ZNF536, CIMIP7, TSPYL6, TMPRSS5, TAOK1, SEMA6D, C1QTNF4, FOXS1, BCL11B, NDUFC1, CHRNA5, TMEM125, ZSCAN23, XPNPEP3, GNL3L, KDM2B, MSRA, GPX1, CHST3, HLA-C, PVRIG, RERE, DNAJA3, GDPD3, ZNF276, MAPK1, STH, FANCL, S100A2, PCMT1, HYKK, PLCL1, ACTR10, PTK2, ROBO1, PIWIL2, FGFR1, EXOSC6, ALDOA, ARB2A, SLC52A2, DIP2B, RBM26, RPL8, PPP4C, DESI1, CTSK, THAP5, FADS3, FURIN, PLCE1, TIMM10, KALRN, HM13, TCF12, NPIPB11, GPN1, EMILIN3, DEPDC1B, C17orf58, HIC1, L3HYPDH, GATC, EFCAB5, SATB2, CXXC5, ZSCAN16, VCL, SH3GL3, CORO7, NMRAL1, FEN1, WWP2, INO80E, TTC34, MCU, CYP2D6, NOSIP, SLC4A10, HGH1, CNTF, P4HTM, WNT9B, CDK10, PPM1M, AKT3, PRSS12, BTN2A1, SEMA3A, NAT16, GPIHBP1, SFMBT1, ZNF652, FLYWCH2, GMPPB, L3MBTL2, MPRIP, CERS6, EMX2, WDR12, KCTD13, TRDN, IFT38, CNOT1, QTRT1, TBC1D5, CTSW, GTF2A1L, MGARP, ZIC1, GOSR1, TDRD9, GLYCTK, AFAP1, HINT3, PSMA4, YY1AP1, FADS1, MARK3, CREB3L4, TPD52L1, SCRT1, SMC1B, LRRFIP2, COG8, ZAR1, VPS4A, MRAP2, FIMP1, ZNF705B, SV2A, TRMT61A, ITIH4, ID4, LRRK2, WDR18, RBKS, NR4A3, ELF2, PBRM1, SNX32, PNPLA8, PPM1F, SETD6, TCF20, MEPCE, STAR, CARF, EFNA3, PLEC, AP3M1, MAGOH, MRPL33, TCAP, GPAA1, RIN1, QPRT, FAF1, AKAP6, COMMD7, ARMH4, REV3L, HSPA1L, HEY2, SPPL2C, MPP2, ADAMTSL3, TIMM9, DDAH2, SYT1, ZKSCAN5, PAWR, SACK1H, TBX6, FOXN2, SH3RF3, MRPL49, PPIL4, SZT2, ARL17B, ZNF408, ANKRD36, S1PR5, ZNF184, ASCL1, TM2D3, KAT5, SRPK2, KLHDC8B, HS6ST3, PITPNM2, PLXNA2, DUSP7, FOXO3, TRIM32, NIPSNAP1, COG4, TRAF3IP2, EBF1, VRK2, STRN3, C4A, LRP8, FNDC3A, ZC3H7B, YTHDC2, GATAD2B, UBP1, COPS3, ZIC4, QPCT, PC, TRPS1, LSM1, NMT1, ADD3, FADS2, ERLIN2, NEIL2, CRLF3, KIF3B, TNFRSF14, GPC2, UGGT2, TMT1A, NPM1, PUF60, GLRX2, OR5V1, ACTL6B, SDC2, HRK, RAD51B, NNMT, STAM2, H2BC11, ARHGAP12, FMNL1, FBLIM1, PRSS55, TERF2, ADAMTS8, NPR1, ROBO2, RBM6, TAC3, PRXL2B, ULBP2, FAU, PRSS16, GPT, TLE1, CHD6, BOLA1, ZKSCAN8, TRAPPC9, CFAP119, PRRT2, HSPE1-MOB4, VPS28, CHTOP, CDH1, NDFIP2, CENPW, SMARCA4, PRKD3, FZD10, GPAT2, NEK4, CYP46A1, STIMATE, PRDX1, CYP2U1, WDR97, H4C8, EPHB4, IL34, TCF4, EML1, LPIN3, PLPBP, KANSL1, MSRB3, B4GAT1, KATNA1, COX14, EFEMP2, LRRC37A, HDDC2, IKBKE, TMX2, SLC10A4, TMA7, ARIH2, SLC25A39, TTC39A, SLC6A20, COX4I2, MPL, MEIOB, BMP8A, NAPG, ASPHD1, ARHGAP39, IREB2, TFR2, PGM2, LRFN5, DOCK5, CPSF1, MED19, BORCS7, ZNF517, HMGA2, H4C2, SEMA3F, MYO18A, NQO1, CATSPERQ, CACNA2D2, ACYP1, SLC12A9, IRAG1, GRK2, TOP3B, H4C9, DCST1, TCF23, SMG6, LRCH3, AS3MT, ARL3, GNL3, CTU2, EP300, TBC1D1, DPYSL5, NT5M, SNTB2, ADK, CTTNBP2, DBN1, SF3B2, ERCC8, FOXO6, RASSF5, DGAT1, GOLGA4, NOL4L, MUSTN1, DCP1A, ANKRD13B, ZFYVE21, LY6H, SLC39A13, NFIX, CRHR1, DZIP1, LETM2, EIF2B2, MBLAC1, RFTN2, MROH1, ANKRD36C, KIFBP, HSPE1, ANK3, RIBC2, SERPINA1, TREX1, ACP5, SLC27A3, F12, MITF, SULF2, EML6, BICD1, PLEKHO1, PFN3, TARS3, MTMR9, GPC6, WDR55, CHRAC1, APOC3, INA, CHRNA3, RPS6KB2, MYO1A, DUSP15, RNF213, SNX4, NOCT, NAA15, SCX, CCDC25, HLA-B, G3BP1, EFNA1, TMEM258, RELA, CZIB, ARL17A, S100A5, IPO11, PLD6, RNF40, CCDC71, CYSTM1, MLH3, FHOD3, CHD4, OSBPL2, TMEM219, GNRH1, EPHX2, CHADL, SNX19, NYAP1, USP28, MGRN1, NRBP2, ZNF391, DNAJB9, MOSPD3, NICN1, TESK2, MEI1, FGF6, ADGRV1, ACTR1A, MED8, GLT8D1, NPIPB15, COA8, MACF1, BAG5, CENPM, PILRB, PACS1, GADD45GIP1, IFFO1, SLC25A45, LMAN2L, SYNPO2L, GAL3ST3, HP1BP3, POLR3H, ADAM15, ADAMTS7, CELF1, DDAH1, PAH, EXOSC4, BRMS1, CCDC163, MVP, BLMH, VAC14, NOC3L, ZSCAN31, MAFA, MRPS21, XKR6, ZAP70, FAM174B, PAGR1, PHF5A, RPRD2, CYP17A1, MTCH2, SPECC1, SLC4A1AP, RNF123, NR1H3, ARHGAP27, NSD3, CDIP1, CIAO1, VARS2, PHC2, SPTBN1, BAG6, TIE1, LRRC37A3, ASCC1, WDR6, MAPT, GINM1, EFNA4, GPX6, ACTR1B, H2AC11, ETFA, KLC1, SLC39A8, MST1R, LRRC37A2, UFSP1, ITPRIPL1, RNF166, MEIS2, LATS1, CGREF1, SLC68A1, FIBP, PRR12, FOXO1, ZNF165, APOA1, CYC1, APOC1, PLEKHM1, BOLA2, ZHX3, TRIM54, TMEM106B, SEZ6L2, KLHDC10, HYI, FOXP1, NT5C2, CDC20, UTP4, PRR30, HAX1, HSD17B13, GNA13, ZNF474, FES, EPS15, JKAMP, ITGB5, XRCC3, PDZK1IP1, PLXNA4, BAG4, CUL3, SLF1, DCDC1, QRICH1, NPAS3, TLCD3B, SPRY2, PRTG, ZNF627, ZNF789, SF3B1, SLC25A17, DOC2A, EHMT2, FBXL20, ZNF514, SIRAL2, BTN3A3, AGO2, ZCWPW1, YPEL3, SLC33A1, FCGRT, NDRG4, PILRA, CLDN11, CYP11B1, PRDM16, CAMKK2, CHD2, CNNM2, SPCS1, DDB2, SRR, SPATA31H1, GRK6, KLHL8, DCLK3, JMJD1C, NRBF2, ALDH7A1, DLG1, MUS81, CLEC18A, ATP1B3, PPP1R13B, PDF, GAP43, H2AC12, RSPO3, S100A16, MYRF, LRCH1, ELOB, GRIN3B, CTSB, ELOVL7, TNFRSF13C, ZNF705G, NSF, KIAA0586, CERS5, SLC4A1, MAFB, PRR7, FIP1L1, SCRIB, PLCH1, DCAF5, DNAJC9, STIMATE-MUSTN1, NAP1L4, SHARPIN, STOX1, NCKIPSD, AIF1, FAM167A, FOXG1, PSMC3, UQCC5, DAAM1, BOLA2-SMG1P6, PPP3CC, TMEM101, NUP43, AFF1, SUSD5, WNT3, FAM171A2, GIGYF1, STAG3, H2AC15, RUNX2, MADD, KCNK5, ELAVL3, ZC2HC1C, SLC17A7, IFRD2, MAF1, BTN3A2, CSDC2, ADAR, OCIAD1, FAM117B, ELOVL1, ZKSCAN3, GPM6A, MMEL1, NDUFS3, AIP, ASIC1, PGBD1, PKDCC, BATF2, TP53BP2, EIF4G3, DHX38, RIN3, RAB1B, TANK, NCAM1, PTPRJ, PIK3R3, APOA5, LRRK1, CPD, SNAP91, PARP10, SLCO4C1, PPP1R16A, RANGAP1, HSPD1, LAMA5, CFL1, IP6K2, ACRBP, SLC24A3, A3GALT2, PRKAR2A, NIP7, MICA, BCL11A, LRP4, BBX, OR5AK2, GLG1, RHOA, MYLK2, ADAMTS15, ERC2, THOC5, TRANK1, ZNF280D, TNKS, TMEM127, KIF17, MCHR1, GOLT1A, FAM180B, RALBP1, MRTFA, PLPP5, DALRD3
